Paper: PMC13138838
Source: Rummagene, which extracts columns of genes from supplementary tables. Genes are given as human symbols even where the study used another organism, and not in the table's order.

Column: v1.xml-Table_3-Gene
Genes (28): MEN1, TP53, USP8, MTOR, ERCC2, KMT2A, BRCA1, NBN, BLM, ESR1, CHEK2, ROS1, EGFR, ALOX12B, TCF7L2, PRKN, FH, PTPRD, KRAS, IKZF3, EP300, MPL, KMT2D, XPC, GNAS, DKC1, ATR, FBXW7
